Source: Rummagene, which extracts columns of genes from supplementary tables. Genes are given as human symbols even where the study used another organism, and not in the table's order.

Genes (254): ELAC2, IPO4, HINFP, ZNF544, SNRPN, GPI, PPP1R12C, MAB21L1, UBE2L3, ALKBH6, KCTD2, ZNF780A, SART3, PPM1F, NELL1, SHC2, BCL2L10, IRF2BPL, C17orf107, FAAP24, CA4, ADARB1, TGM1, LTBP2, CACNG5, MPND, ALG8, RYR1, XYLT2, TMEM59L, CBLN4, NFE2L1, PGRMC1, GOT1, POLR3F, GABRA5, C11orf68, TRMT6, KPNA2, MAFG, CALM3, REPS2, XRCC1, SEZ6L, FOXK2, RAB22A, CHIC1, DESI1, VWCE, PGBD4, KCNJ11, CIAPIN1, TPM1, RAB37, GABRG3, YBX2, CSTF2, PHKB, IPO5, PALM, BTBD6, REX1BD, CALM1, UNC119B, SLC35F4, PRR19, BICD1, COG1, VPS35, CDKL1, TAC3, ARHGAP36, DLG4, ARNT2, FBXL14, ANKS1B, CACUL1, FSD1, ATP9A, WDR4, BCO2, MAGIX, SUMO3, TMEM132E, GLYR1, ZNF267, SLC2A13, IL34, CDT1, DAAM1, RTN3, SIX4, SAMM50, GVQW3, KCNB1, EPS15L1, GINS1, MTCL1, GDAP1L1, CDH7, GRP, ULK1, SAMD14, AP3B2, GNRH2, ANKLE2, UBE3B, TUBG2, ST8SIA5, SLN, TBC1D8B, SYAP1, KCNS1, ZNF749, STX1B, G6PC3, TIPE1, RAD51D, ZNF671, SERGEF, BAIAP3, PSMD11, SPNS2, CAMTA2, SORL1, LANCL3, PGBDF, ADCY9, EPB41L1, SLC35E1, FAHD1, AASDHPPT, BORCS8, SACK1G, EPN3, ZNF233, SLC38A1, DGCR2, KCNH4, SPIRE2, MRM1, MYPOP, DEF8, PDCD2L, RNF24, GABPB1, RNMT, CENPN, CACNA1G, ATF5, PPM1E, PNMA3, TFE3, STEEP1, TMPRSS9, RASD2, JPT1, INO80C, INSM2, HCCS, TBC1D25, CDC25B, ESCO1, SPINDOC, SOHLH2, PNPO, PORCN, PPP6R1, RTL6, ELMOD1, EDN3, POLR3B, BRAP, TLK2, PABPC1L2B, C1GALT1C1, HRH3, KIF23, GLT1D1, FAM209B, TRIM9, HERC1, GALC, LMO7, HPS4, PANX2, NTN4, GRIN2A, GUCY1A2, MBOAT7, HS3ST3B1, SULT4A1, HAS3, HDAC5, CDS2, ZNF28, GRIN2D, NGB, PKP2, NOB1, GABRQ, VPS39, TIAM1, QPCTL, RAD51, ENDOV, DNAAF9, BMP4, CYP1A1, SSTR1, PRSS8, RASGRF1, AHSA1, ZNF575, CTXN2, ZNF235, PNPLA3, MPHOSPH8, TMEM184B, CCDC86, PRPF40B, RBM11, BLTP3B, TMEM63C, UNC119, PIK3R2, SULT1A2, ZNF587B, SNN, GPRASP1, WDR13, MAST1, VPS26B, TMEM200C, USP22, TIMM22, MATK, CABLES2, MGAT5B, STXBP6, KCTD14, FOXJ2, PRMT8, PDZD4, GRK3, GNS, RNFT2, TMSB15A, NRIP1, PIGQ, RASL10B, PHLPP2, TM7SF3, WIPF2
Column: elife-70779-fig8-data2.xlsx-Raw_enrichment_results-Unnamed_811
Caption: of the adjusted p-value of each term. See also Figure 8—source data 1 and **Figure 8—source data 2**  Enrichment results of the genes in the consensus module (colored ‘turquoise’)

Genes (247): BTBD1, YPEL1, AKAP10, ASB16, NKRF, NGB, RHBDL1, THRSP, DENND6B, GMPR2, TRIM37, MISP, CDC25B, CCR10, CCL3, RABGGTA, ATL1, ACE, CLTCL1, PCBP3, DUT, GPRASP1, ACTR6, LRRC49, ZP1, NRIP1, PABPC1L2A, ZIK1, SYT5, ZFP64, GCHFR, CEMIP, GNG7, HDHD2, TBC1D25, YBX2, MN1, TTC7B, CLIP3, APBA2, PKNOX1, NOVA2, RALGAPA1, PCSK1N, UBASH3B, KCNN4, CSNK1G1, SLC35F2, HROB, TMEM132D, CDK5R1, GLRA2, IRGQ, ALOX15, GPRASP2, LRRC10B, NTHL1, CCDC120, ZNF181, POLR2C, CHTF8, TBCD, ZFP3, TM9SF4, AVP, ZSCAN18, PIGS, SEMA6B, RAB3A, MIS18A, MEI1, DRD2, PRSS8, CIPC, NHS, PPP1R9B, GID8, LDHC, SNURF, KLHL26, STK24, SYP, MADCAM1, LRTM2, FADS6, MYADML2, TCF25, FAIM2, AMIGO2, SLC16A2, PTPRM, DBP, ANO5, PRSS36, USP35, LILRB5, MARK2, RALBP1, ADRA1D, CORO7, ATF7IP2, PSPC1, GNB5, ORC6, SAMM50, LMAN1L, ZNF468, CAPN5, CACNG4, DACT3, NAB2, TSGA10IP, CALR, PARVB, ZNF473, CNFN, GRIA3, CALB2, SPATA7, ZSCAN22, BRSK1, DDX10, RAB37, HECTD4, DLGAP4, ABR, KIF21A, RBFOX2, ARSG, DMWD, GPATCH1, RMC1, SLC38A6, TOM1L1, UNKL, TSPAN7, PNMA3, SEC23A, RBBP7, ZFR2, MED21, VAPB, MYCBP2, GLB1L3, SLC35D4, ZNF830, CHUK, SEPTIN6, BCAS3, PIGT, DMXL2, NOS2, ZNF233, NPTX1, PNPLA5, ABCC8, PTGIS, RNF152, TP53TG3D, CA10, GIT2, RNF24, GNAZ, TRMT6, SEL1L, ELMOD1, TMED8, GNG2, GGA3, FAM90A1, PARP11, APP, EIF3A, SLC12A6, GUCY1A2, PRR15L, LRRK2, CACNA1G, NAGPA, RIC8B, CBFA2T3, UBE2Z, WDR13, BLTP3B, MAP3K10, ZFTA, GALNT9, TRMT2B, NUP88, TXNDC11, PKIG, EXOSC6, TINCR, HRK, STK26, NOVA1, ZNF814, FRMPD3, SULT1A1, DNM1L, RAE1, TM6SF2, CAPN12, TIMP2, COX10, ACACA, SLX9, CDKN3, ARMH4, JKAMP, CCNA1, ASPHD2, HERC1, MED26, L1CAM, AURKA, GABRG3, LRRN4, ZNF821, ABCG4, ZNF229, NUP50, TMX3, ANKRD34C, CORO1C, DCLK1, LONP2, LSM14B, JPT1, NEURL4, SLC24A3, ZNF286A, ATP6V0A1, MPND, TBC1D30, AREL1, PNMA6A, CDC6, SEZ6L, AMDHD1, CMIP, KCNJ4, CRIP2, NFE2L1, SLC39A6, SPPL3, ZNF106
Column: elife-70779-fig8-data2.xlsx-Raw_enrichment_results-Unnamed_812
Caption: of the adjusted p-value of each term. See also Figure 8—source data 1 and **Figure 8—source data 2**  Enrichment results of the genes in the consensus module (colored ‘turquoise’)

Genes (245): ZW10, USP27X, COCH, SPTY2D1, GABRB3, TDP1, BMP2, CNTN1, RTN1, UBE2Z, C11orf87, SRC, N4BP1, QTGAL, SIRAL2, SPINDOC, PVR, TM9SF2, IFNAR1, ADAMTS5, ALKBH8, NUP88, LRRC57, NIN, KCNH6, RACGAP1, TXNDC16, COPS2, PHLDB3, PCCA, HNRNPL, ACTR6, LPCAT4, MOCOS, PRNP, NETO2, WDR45, CACNG1, MYO5A, M6PR, NARS2, GPRASP3, SAFB, ALG1, CHODL, RNF26, RMC1, GNAS, PNMA6A, SBF1, SUGP2, ULK3, RSL1D1, DIRAS1, PHOSPHO1, SREBF2, SAMD15, FLRT2, GDI1, TMEM106C, ZNF382, ABTB3, GPRASP2, CACNA1C, COG1, CSNK1G1, CCNA1, ZNF778, ALDOC, TNK1, PNPLA3, TADA2A, DACT1, ASIC2, PNCK, PRPF19, ZSCAN1, ZNF285, SLC35A2, COASY, FANCF, ADARB1, ZNF845, LYPD5, AARS1, CA11, LRP3, NUP50, DMKN, DBNDD1, SMG8, RAB22A, R3HDM2, ASB16, NAA20, CHIC1, GPC3, PHLPP2, FTCD, KCNC1, UBXN6, TEDC1, GGNBP2, EIF1AD, POLE, B4GALT5, RTL6, USP22, C12orf43, PPP5C, DOK6, ZNF592, VPS35, NOTUM, VPS18, SEPTIN6, SLC25A15, DHRS11, ZDHHC22, ARMCX1, PANK2, ZNF814, MINK1, SYT7, RAB12, BCR, MAPK8IP3, SSBP4, ABCD2, CHRNA4, RPH3A, ALG8, SKA3, C20orf203, DDX10, PRSS36, BRMS1L, TLK2, FAM171A2, GRB2, RAI2, RNF113A, KCTD2, WFDC2, KCNK15, GLB1L2, SLN, JOSD1, CACNG2, HS3ST3B1, TMEM38A, CILP2, MN1, ZNF180, ZNF584, LIG3, NLRP2, CDIP1, SEPTIN5, CNTNAP1, GCH1, MYPOP, ZNF544, FBXW8, PIF1, CWF19L1, NMRK2, SLC2A13, RAD23A, WDR24, UTP4, TMOD2, WIF1, CANT1, TNFRSF11A, ADRA1D, VAPA, TGM1, TVP23A, CLTRN, TMED8, GNPTAB, TTC39C, BMAL2, MAPK1, IL11, CDC50B, BAIAP2, CRTC1, COX11, CYP24A1, PKD1, TTC19, CA10, LZTS3, ENTREP2, GLG1, CRK, RCOR2, ELK3, TSC22D3, XYLT2, YARS2, RPAIN, GRK5, KRT222, SLC9A7, CCND2, KCNC3, XIAP, PAK1, ATP2A2, CDH13, KREMEN1, POLRMT, MC1R, CSTF1, STRN4, NLGN2, SVOP, TMED3, NOP9, PLPPR3, NFE2L1, JHY, RPS6KA5, RIMBP2, GID8, ACYP1, KATNB1, TIPE1, NLK, RLIM, ATP8A2, U2AF1, REPS2, TRAPPC6B, OBI1, PCSK1N, TLNRD1, THAP10, TTC9B, EIF3C, CTIF, TRIM72
Column: elife-70779-fig8-data2.xlsx-Raw_enrichment_results-Unnamed_813
Caption: of the adjusted p-value of each term. See also Figure 8—source data 1 and **Figure 8—source data 2**  Enrichment results of the genes in the consensus module (colored ‘turquoise’)

Genes (250): DUSP14, CCDC47, SCML2, EXOSC6, METTL22, HLF, PCCA, SVIP, PIM2, CBLN2, LRRK2, TOM1L1, BLCAP, ARMC6, MLX, ADNP, DOK5, GSPT1, NALCN, OTUD5, KLHL42, NYNRIN, C17orf107, NXPH3, GARIN5A, AQP11, ESRRB, EPS8L1, JPT1, TENM4, MTCL1, GTSE1, PIF1, KPNA2, ATXN7L3, GABARAPL1, DAGLA, TUBB3, ANAPC7, ACOT8, PPHLN1, SIK2, STRN3, PAK3, TMEM132A, CDK17, ARMC7, PVALEF, SLC23A2, CDK16, LEO1, KCNQ2, RIT2, PABIR2, TENM1, CABYR, SYP, HEMK2, NTRK3, HSPA8, GPR68, MGRN1, VAPB, LRFN5, AP1S2, PARVB, ARVCF, RAE1, PCBP3, HEATR3, DOC2B, SLC5A2, PITPNB, MYO5B, SSTR1, ZSCAN18, CACNG8, INSM1, FGF9, FBXL16, RAC3, KRT23, PTPRS, MARK2, ORC6, EPN3, MYADM, TIPE1, GALC, RRP1B, ELL, PGAM5, NLE1, SAMD15, PNMA6F, EEF1A2, XIAP, ZNF132, PNMA8A, LPIN2, SLC43A2, CCNP, RAB37, EDN3, NOVA2, CDH7, C11orf87, TMEM255A, ZNF575, NIPA2, RNF6, GALK2, GABRA5, SENP3, GJD2, MMP17, CPNE7, INPP5F, TESC, ZNF628, NACC1, RIMS4, PSMC1, B3GAT1, PRDM4, SLC2A13, ANO4, DHRS11, USP2, PPM1F, UBL4A, PDZD4, ZNF45, CENPV, SERGEF, TOMM40, SLC35A2, CALB2, RNF34, FGF22, RINL, RBFOX3, MAPK8IP2, MEIOC, YEATS4, SLC35G6, ARPP19, FKBP4, TCEAL1, MRM1, FUT1, KAT7, LAMP5, MEIOB, DDRGK1, USP35, PITPNM3, HAUS2, ASIC1, NR2E3, CST6, SARM1, GPR137C, PARPBP, SIPA1L3, MEX3B, ELMOD1, ZNF14, PRNP, HOMER3, THOP1, SIX4, UBE3B, RRP7A, DTX1, TRIM72, NPTXR, MTHFD1, USB1, RMI2, SIRAL2, NEXMIF, TMEM132E, WNT8B, ANKRD29, ABHD12B, DNMT3B, ARHGAP35, OTUB1, BOLA2, GPRASP3, TMX4, ZNF180, FLRT2, CADM1, EEF2, ZNRF1, UBE2Z, ZNF286A, AP1B1, AZU1, DAAM1, CEMIP, RPAIN, GDPD1, HSD11B1L, FLOT2, NOS2, UBE2S, GPI, TMEM63C, NECAB2, EVPL, SIN3B, ZSCAN1, ARMCX3, ERVK3-1, PKP2, COL2A1, FAM219B, BECN1, NDFIP2, MTRF1, CHRNA4, ITFG1, NUDT10, DNAJC28, NSMCE3, RNF24, PCNT, MTFMT, DDX10, TIGAR, RAI2, KREMEN1, CHAC1, WDHD1, CYB561, DRICH1, PVR, PROSER3, NAPG, PVALB, ZNF821, NUP50, CASKIN1, RABGGTA, INHBC, SLC16A2, IGSF22
Column: elife-70779-fig8-data2.xlsx-Raw_enrichment_results-Unnamed_814
Caption: of the adjusted p-value of each term. See also Figure 8—source data 1 and **Figure 8—source data 2**  Enrichment results of the genes in the consensus module (colored ‘turquoise’)

Genes (251): IL17RA, FBXO27, SHISA9, TULP2, OTUD7A, WSCD2, SLC38A6, TINCR, STXBP6, CACNA1F, NPAS1, GTSE1, FLRT1, KCNMB4, HIF1AN, CHRNA7, KIAA0753, ARHGAP20, GALR2, SLITRK1, RASL10A, CBX8, PPTC7, PFKM, TTC39C, NOP9, TMSB15A, CD6, IRF2BPL, NOG, CDIN1, GGA3, SEC23A, NUDT11, C11orf87, KIF21A, CHGB, ZBTB7A, CALM1, SGCG, MAGEE2, RILP, MAPK6, ZNF544, CBX6, NLK, CBLN4, CLMP, FGF14, ANKLE2, LRRC4B, TOMM40, GNPTAB, RPH3AL, REX1BD, LIG3, ZSWIM3, ZPR1, RPP25, R3HDM4, SYNDIG1, DHRS13, LDHC, OCEL1, CDK8, SUGP2, TUBGCP5, STMN3, DEF8, TFE3, LSM14B, FDXACB1, ANKEF1, POLR2A, SOCS7, SHANK3, CACNA1G, CERK, ZNF287, VAPA, SIRAL2, ULK1, SYNGR3, ZFP1, FXYD7, AP2B1, DBF4B, ZNF93, CLPTM1, RUSF1, NRIP2, TLNRD1, EIF2S3B, TRIM9, CDKL5, RCOR2, MISP, RSPH14, NECAB3, XBP1, MMD, USP11, XRCC1, CAMTA2, GABRG3, BABAM1, OTUD5, SS18L1, FERRY3, GAL3ST3, PNPLA5, PMEPA1, MARS1, FAM117A, ZBTB25, ZNF628, EFL1, YWHAB, EEF1A2, NGB, ZNF521, CCDC106, TMX3, ZCCHC18, GNPNAT1, RPGRIP1L, MTFMT, FEN1, GALC, SACS, COL6A1, TTC19, PARP6, KCTD17, YPEL2, SLC38A8, NEFH, TANGO2, GLYR1, PRKCG, PIM2, VAT1, PHKB, DCAF12L2, PHOSPHO1, TMEM186, RGS9, MBOAT7, PITPNM3, HTR2C, SYAP1, PPP1R12C, ITGA3, TUBG2, PNMA8B, APAF1, SLC25A42, NPHS1, SHISAL1, FBXO21, ZNF222, ANKRD42, AKAIN1, RWDD2B, KCTD2, SETBP1, SGSM1, PTPN5, SPATA2L, SMARCA1, IGFL4, NARS2, SMARCD1, GABPB1, NT5DC3, FXR2, CDIPT, SMIM10L2B, FRMPD3, CHP1, FANCM, KCNG1, ZNF324B, LONP1, ARHGDIA, IER2, LONP2, RUNDC3A, ACE, C1GALT1C1, ZNF556, COX11, SNN, GART, DPF1, FBXO34, CFAP20, MESP1, NETO1, MYZAP, SPATA7, ZSCAN29, DNAAF9, MAGEE1, PLCB1, ZSCAN22, KRT17, ARSG, MLST8, DDX54, GNG13, RNF157, ALKBH1, MPPE1, SCML2, SLC23A2, FASN, G6PD, ADRA1D, DGKH, MMP15, DNAJC5, CCDC88C, NNAT, JKAMP, THY1, DCC, ACACA, AP4S1, MRM1, PRICKLE1, CCDC34, GIT2, SLC35F2, TACC2, CILP, HIPK4, PDXK, PTHLH, IL34, ERVK3-1, VWA8, PDZD4, LRRK2, L1CAM, KCTD14, CNTN1, KDM2B, GLG1, IQSEC3, PHLPP2
Column: elife-70779-fig8-data2.xlsx-Raw_enrichment_results-Unnamed_815
Caption: of the adjusted p-value of each term. See also Figure 8—source data 1 and **Figure 8—source data 2**  Enrichment results of the genes in the consensus module (colored ‘turquoise’)

Genes (254): PUS1, TP53TG3D, GRIK4, FTO, L1CAM, PGBD4, SYN1, ARMC7, DDA1, CA10, STIP1, SYTL2, TTC8, NOS1, HSDL1, SMARCA1, ZNF324B, FTCD, KLHL13, SLC35F4, PWWP3B, BCL2L10, SAMD10, HSD11B1L, FSD1, NYNRIN, ADISSP, SF3B2, GRB2, EPOP, PNPLA3, ARHGAP20, TMEM191B, CACNG7, CDYL2, MDGA2, PKD1, IRGQ, ERC1, NIPSNAP1, PGBDF, ZNF682, DMXL2, CUX2, GRK3, ZSWIM4, KISS1R, CNTN1, RAB40B, SEZ6, CTSA, PLCB4, RTN1, SEL1L, STMN3, CDC50B, MAP1LC3A, CBLN2, PRPS1, PPHLN1, LIG4, CDKL5, KRABD5, CDS2, ACTR5, PUS7L, CACNG5, HAP1, ATP2A2, CHD3, LOC122526780, TLE5, LONP2, RITA1, CELF6, VAC14, BMP4, RHOF, FANCA, ADAM11, SNAP25, TTC7B, TRAPPC6B, SLC2A13, CLPTM1, ANKS1B, CDH2, MEX3B, EPB41L3, MAGIX, PIP4K2C, SEZ6L2, AURKA, CPEB1, MRTFB, CCDC106, BMP2, PPP1R3F, RTF1, DHX40, RNMT, ZBTB45, IKBKG, MLLT1, HSP90B1, ARK2N, RAB22A, MAFG, ASB8, SLC5A3, PDCD7, PNMA8C, MEIS2, GRIA3, TRHDE, CSNK2A2, DNASE1L1, RPA1, LETMD1, ZNF529, ZDHHC13, CCDC91, NAPG, CENPV, ENTREP2, UTP14A, TADA2A, KIAA0753, SENP3, PMM2, HLF, RTL6, AIRE, NOVA1, THRSP, MANSC1, ZNF584, ABHD8, CNTNAP1, SART3, LTBP4, INSM2, CHRNA7, CHGA, SAFB, NAGPA, CCDC144A, HRH3, METTL15, OTUB1, ITGA3, PIGS, KLHL22, ZNF324, TEX30, APMAP, CPAP, ATRX, CBX4, SS18L1, ZFP3, EPN1, CIPC, TBC1D22A, KCNS1, PLEKHA1, DNAJC5, FXYD2, ASMTL, WDR45, GEMIN7, PRPSAP1, FAM171A2, PSMD7, NBR1, KREMEN1, SMIM10L2A, DUSP14, ATP9A, PTGR3, TMED8, MAGEL2, MESP2, BCO2, PGP, LIAT1, AP1B1, SSTR2, GRAMD1B, ALDH1A2, LILRB5, SYT5, DGKH, PDK2, RAD51AP1, PARPBP, TENM4, UPK1A, SPATA7, PLPPR3, NHS, DGKE, SLITRK5, RAD51D, KCNH6, AKAP5, GNAZ, WASF3, BBC3, CERK, MPHOSPH8, RHNO1, SPINT2, NCAN, N4BP1, SHANK1, SPTY2D1, TIMM50, MAGED4B, TIAM1, WDR7, FBXO22, RNF157, HACD3, ELFN2, VWCE, AKAP11, CBX7, SEMA4G, CRTC1, ZNRF1, EVPL, TXNDC11, ALKBH6, KCND1, CALM3, ATP8A2, ARMC6, PDHA1, DDX10, CCT8, CFAP20, GPRASP1, GNG2, LIN7B, CACNA1H, NXPH3, TMEM97, PRNP, CABYR, SIK2, ZNF223, INCENP, TUBGCP4
Column: elife-70779-fig8-data2.xlsx-Raw_enrichment_results-Unnamed_816
Caption: of the adjusted p-value of each term. See also Figure 8—source data 1 and **Figure 8—source data 2**  Enrichment results of the genes in the consensus module (colored ‘turquoise’)

Genes (252): GALC, RPS6KA5, PI4KA, MAP7D2, ASGR1, CCDC184, LRRC10B, ZNF512B, EFNB2, ZNF567, OCRL, CLTC, GPRASP2, PGK1, PCNT, CCNF, ZNF519, PLCB1, CELF5, RALGAPA1, MBOAT7, SLC25A14, TAFA5, CDC25B, PLBD2, FDXACB1, MOAP1, TMEM200C, NUP50, SLC12A6, DNAAF2, MPND, ARK2C, VAPB, NLE1, RNF6, ZCCHC3, ZNF626, ANKRD42, CSTF1, SPIRE2, TMTC1, FAM24B, ZNF324, KCNAB3, ZNF222, COCH, ZNF287, TPSB2, HACD3, GOLGA8H, NOMO1, LOC122526780, ACBD4, SPOP, KLHL10, FLRT1, ZWILCH, GPR12, B4GALT6, ATP6AP1, ALDOC, AKAP1, EVPL, ZNF235, SEZ6L, MEIOC, EID2B, VMA12, GNAL, HRH3, C19orf73, HOMER3, BECN1, GNB5, SH3KBP1, GGT7, PDZD7, TTC8, SAMD15, VPS53, NEDD4L, SHROOM2, USP27X, HLF, ZNF324B, TMOD2, DKC1, KCNK4, FBXO33, AKAP8, USP7, BRAP, N4BP1, TBC1D3L, SLC9A6, SAMD14, CORO1C, CCDC47, HAPLN4, GIT1, ZNF335, AZU1, GLT8D2, GPN3, DUSP14, ME3, ZC3H7A, PPP6R1, TBCD, KCNC2, GRB2, MYO16, TTC12, CYP24A1, GCAT, STXBP6, GGNBP2, ACSL4, RAB26, KCNA4, WFDC2, SYNGR1, TBCEL, TSPAN9, INTS5, GINS3, NUMBL, KLK10, GRIPAP1, ATP8A2, ZBTB45, ACTR6, RORA, ITPKA, SIM2, BCL7A, HSD11B1L, GDPGP1, AP3B2, GALR2, PYGB, ARL4D, SCN3B, SACK1D, TMEM117, IGSF22, KCTD13, ENOX1, HUNK, VPS35, GID8, KSR2, XIAP, RADX, MLLT1, ZSCAN5B, PSMC1, ARMH4, NRG4, SLC25A42, GLG1, URB1, PHLPP2, PPP1R37, COG1, PACS1, GALNT9, CSRNP2, FXR2, SYP, ALG1, PNMA8B, CFAP410, GTPBP3, PRICKLE1, NETO1, AKAP11, DACT3, PDK2, DOC2B, PROSER3, LENG9, LAMP5, DGCR2, WNT5B, CATSPERG, GEMIN7, NDN, ISM1, MAGIX, DZIP1, FXYD6, MMD, ZCCHC12, SGSH, POLR2E, PPIP5K1, PIP4K2B, ADAD2, DPH1, ZNF521, NKPD1, CDKL5, FAM156A, CDKN3, SIX4, PSPN, SPRED1, CSNK2A2, NF2, SLC23A2, PITPNM3, THOC5, SIK2, PLD6, AMFR, MEIS3, UNC13A, TXNDC16, OPRL1, SYT16, ZNF529, NEFH, GALR1, GDI1, NT5DC3, TOX3, TMEM63C, DNAJC5, PSPC1, ZFP1, CACNG4, PPHLN1, NDUFA9, BCR, TBC1D22A, ELK1, C11orf87, EPN1, ARIH1, NOTUM, USP35, MOV10L1, CENPN, SPTB, ZNF267, EFL1, BORCS5, UBE2O, NELL1, RTL6
Column: elife-70779-fig8-data2.xlsx-Raw_enrichment_results-Unnamed_817
Caption: of the adjusted p-value of each term. See also Figure 8—source data 1 and **Figure 8—source data 2**  Enrichment results of the genes in the consensus module (colored ‘turquoise’)

Genes (250): CDS2, LTK, POLE, R3HDM4, FAM216A, SARM1, UNC45A, GID8, PPFIA3, TLCD3B, DUSP3, CREBL2, LRFN5, GCH1, RNF6, ZNF512B, STRN4, AURKA, METTL22, NOG, CDC50B, PLCB4, BRSK1, SLC25A23, PPP1R37, SEPTIN6, CBARP, LPCAT4, TFE3, FZR1, DACT1, NUP50, KIRREL2, SCN4B, ACLY, CPEB1, MYO5A, B3GNT4, FDXACB1, MGAT3, FAM222B, AP1M1, PTPN5, EVPL, TXNRD1, GRP, RRN3, SVOP, NRGN, NLRP2, NARS2, EFNB3, CLTCL1, LEO1, CASKIN1, RNF157, TLN2, MPP1, GAREM1, RS1, ZNRF1, RPH3AL, NELL2, NRSN2, STIP1, GINS3, ESCO1, NIPSNAP1, CHRNA7, DLG4, CBLN1, KLC2, OSBPL8, TDP1, ARL14EP, NUDT11, TRPC5, NUDT21, ASGR1, AP5S1, SFXN3, ARHGAP20, HS6ST2, URB1, CAPRIN2, EPX, FLCN, CATSPERZ, NDRG4, SERP2, LASP1, ENOX1, ACACA, CDH22, GPX2, CMIP, EEF1A2, ZNF567, PTPRM, GALNT8, FBXL14, MNT, TECTA, ZBTB25, CDK8, SPATA7, QTGAL, ALOX12B, RPS6KA6, PRMT8, DRD2, PSMD12, IRS2, HS6ST3, MMP24, B4GALNT1, ZNF582, AP2B1, ANO5, GNAS, SERPIND1, RSL1D1, KLHDC2, THOC5, CKMT1B, GALR3, PPP1R9B, GGN, TOP1, SYTL2, TBC1D3L, GH1, KIAA0753, RAB37, UBR7, NALF1, PPP1R3F, ZCCHC3, HECTD4, MAP7D2, DYRK1B, BBS4, CCDC157, SPRING1, SSTR1, BORCS8, NGB, IGLON5, RFC5, GPR173, GPR179, SYT7, RPGRIP1L, SLC8A2, DCAF12L2, UBXN6, CALM3, ZSCAN5A, SYNJ1, UBE2I, LONP1, ACOT8, TEDC2, TSLIG3B, ANKEF1, NOVA1, AAGAB, ITGA3, HCCS, HSP90B1, SNURF, TMEM266, PTGES3L, USP12, GRM5, SKA3, LYLDT1, ZNF829, CYGB, LOC102724594, SIRAL2, ZNF430, FGF13, CALM1, HDHD2, IL17RA, POU6F1, MAP1S, SUGP2, TP53TG3D, HLCS, RAB22A, CCDC144A, AHSA1, HEXIM1, TAFA5, LBHD1, PTGR3, WFDC1, SLC26A11, PPP6R2, GPR137C, STRN3, PUS7L, WDR44, TAF4B, MPPE1, RAC3, UBL4A, SLC6A4, ADAM11, ORC6, LENG9, VAT1L, GDI1, EIF1AX, PORCN, NKPD1, SAMD14, BLOC1S3, SYP, GPRASP3, SLC66A2, HOMER2, XPNPEP2, HAPSTR1, GINS1, ANO4, GEMIN4, PTRH2, C10orf88, CABIN1, EGLN2, ZNF223, SLX9, MAP2K1, ZNF324, GALR2, BCO2, ASPHD2, SAMD10, TSPOAP1, ZNF233, TM6SF2, PRICKLE1, ZNF821, ALG12, TASP1, GPR68, TCF25
Column: elife-70779-fig8-data2.xlsx-Raw_enrichment_results-Unnamed_818
Caption: of the adjusted p-value of each term. See also Figure 8—source data 1 and **Figure 8—source data 2**  Enrichment results of the genes in the consensus module (colored ‘turquoise’)

Genes (245): ALG12, LSM14B, CLUL1, ZCCHC12, ZNF48, DENND5B, LIAT1, NLRP2, FBXO33, UPB1, C15orf61, BCO2, ADRA1D, USP27X, PAK5, VPS33A, UNC119, EBP, NF1, PEAK1, SYNJ1, ISM1, KAZALD1, EFNA2, RBFA, MFSD12, CCDC120, RMC1, ME3, SYT1, YBX2, CA12, SLC4A8, DAAM1, ASXL3, ALOXE3, CTIF, CALM1, TBC1D24, PSMC4, CRB3, HCN4, IFNAR1, ZW10, HTR2C, YJEFN3, ARMC6, CNKSR2, PPTC7, CDK8, NAPA, NAALAD2, NKPD1, FANCF, PPP1R9B, FGF9, CHRNA4, GLT8D2, GGNBP2, MSL3, GJD2, SERP2, TSPYL2, BAIAP3, ZNF714, PPM1E, DAGLA, CCDC88C, ZFP1, DNAJC24, SYT16, G6PD, JMJD6, KCNA1, TADA2A, UPF3B, CDKN1B, ZSWIM3, SEPTIN5, CYP2A6, EPOP, TMEM117, RAB15, PKNOX2, PHF20, ARPP19, SIK2, HAS1, ADSL, USP10, BSCL2, CYP27B1, PEX26, KCNK4, ZNF829, PRPSAP1, WSB2, LOC102724594, ZWILCH, KCNN1, TTC7B, GTSE1, TP53RK, SC5D, RGS9, BLOC1S3, ACBD4, IL11, ZNF582, HEXIM2, ARSG, EPN3, CACNB1, COCH, CHGB, FADS6, CHD3, FTO, BMERB1, CA4, FKRP, MAPK6, BEX1, WASF3, RAP1GAP2, SLC17A7, GSPT1, RASL11A, HAPSTR1, SBF1, SMARCA1, RTL8C, GNPTAB, IRS2, FASN, LOC122526780, GALR1, RPAP1, HDX, MARK4, NCAN, MDGA2, PLD6, MPP3, CDH13, ZNF667, RPH3A, MED9, KANSL2, VPS35, MLST8, VAPB, CLIP3, RAB12, HPS4, TENM4, TMED8, RCCD1, SCG5, GNPNAT1, KCTD1, SCN2B, RNF215, AP4S1, TTC12, GPR179, NRSN2, STMN3, EPS15L1, PSTK, SH3KBP1, TTC8, LRTM2, RNFT2, MC4R, NPTX1, PANX2, CDYL2, PPP1R3F, TSPOAP1, STRN4, ESRRA, SPTB, XYLT2, ZNF229, SAMD10, ZNF385C, GLG1, ZNF711, CBARP, PARP11, CNIH2, ADARB1, ZNF585A, DGKE, SEMA6B, MCF2, PTPRT, RASGRP1, UBL4A, INSL3, WDHD1, ERICH6B, SLC38A1, UBE3B, SLC25A14, HDIP1, NDUFAF5, NF2, CSTF1, RUNDC1, EID3, SEL1L, GOT2, GLOD4, AP3B2, GABRB3, GRIN2A, PGAM5, RDH13, SOCS7, ZDHHC13, HEATR3, VCPKMT, RBM11, ARHGEF7, AFG3L2, MLLT1, OGFOD1, SLC16A8, FLOT2, BTBD1, GALR2, TRIB3, ZNF233, SPRED3, DLG4, EIF1AX, NANP, RAP2A, ASB2, SNAP29, MC1R, SLC37A1, CKMT1A
Column: elife-70779-fig8-data2.xlsx-Raw_enrichment_results-Unnamed_819
Caption: of the adjusted p-value of each term. See also Figure 8—source data 1 and **Figure 8—source data 2**  Enrichment results of the genes in the consensus module (colored ‘turquoise’)

Genes (242): SCAF1, SLC9A6, MAST3, FGD1, IPO5, ATF7IP2, VPS39, GRIN2A, JKAMP, SSTR2, CABP7, UNC13C, ZFP28, CYGB, MARK4, TOX3, USP12, KCNN1, MED31, AAGAB, EPOP, FBXW8, FLCN, EPS8L1, LIN7A, WDR76, TIPE1, GPHN, SV2B, CDKL1, OCRL, ZNF649, TRIM37, SRP54, SULF2, ANKLE2, TM6SF2, SVIP, SGSM1, PDPK1, NPTN, WASF3, CAPN12, PGP, NELL1, ORC6, CDKN3, RAB15, KCNH4, ZNF493, B9D2, CNKSR2, ZNF180, HERC1, YBX2, DHRS13, DNAJC5, PGAP3, SIAH3, CSNK1D, POLR1G, BAIAP2L2, FMNL1, IKBKG, ZNF541, LSM12, CATSPERZ, ADAT1, FANCM, ZNF529, VAT1, SLC35E1, APPBP2, PPP6R2, SAMD15, CACNA1C, MPZL3, TM6SF1, LRRC37B, CHST15, ZNF875, FLT3, TRIB3, TRIP11, RPS6KA5, TUBA8, P2RX5, ADNP2, SRSF6, RPS6KA4, ITFG1, CADM1, MAP3K10, SOX1, CSNK2A1, SLC12A6, DNAAF2, ABCC1, IQSEC2, CERK, PGRMC1, GSE1, RNF43, NELL2, TMEM255A, GNAS, CLCN7, DUSP14, MTHFD1, ERICH6B, SEC14L4, CENPN, UBE2O, GABRA5, KCNAB3, BTRC, MAPRE2, PCBP3, SLC66A2, PIGS, ZNF285, DENR, ARHGEF7, ARMCX1, CACNB3, DHRS11, CEP76, KCTD2, BMP2, CDH8, DNAJC28, ZFP1, PRNP, AMFR, CILP2, NRIP1, PWWP3A, GNB1L, EEF1A2, GIT2, FEN1, ADCYAP1, MAGED4B, SORL1, CDIN1, PPP1R12C, BCL2L10, BLOC1S3, SHISA9, OTUB2, IFNAR1, RAE1, DTX1, TUBB4A, SGCG, TBC1D25, MRM3, RBM11, HOMER2, SHANK3, SS18L1, NEURL4, BORCS8, AMN1, PIP4K2B, DLGAP4, SLC25A41, FLRT2, RCN1, SCN8A, HEXIM2, GNG3, MN1, AKAP1, TASP1, PIP5K1C, CUX2, MOV10L1, TCEA2, C20orf203, ANKEF1, NAALAD2, DRD2, CACNA1G, CHORDC1, XYLT2, ANKRD42, STRN3, FRMPD4, CCND2, PARPBP, VAMP2, RAI1, G6PD, PTCHD1, MAP2K5, MACROD2, NUP93, CDH2, RNF152, RRP1B, ZNF585A, USP27X, AMIGO2, DYM, P2RX6, ZNF711, C12orf75, ARHGAP36, ZNF689, TTC7B, ARHGAP35, NPAS1, DNAJA4, TUBB3, B4GAT1, KCNA5, ANKRD29, UBE2S, CALM1, RNF157, FSIP1, FDXACB1, SRXN1, TCEAL1, METTL1, FAM234B, RALBP1, MAGIX, TAOK3, EID3, VPS53, ST13, MFSD11, SLC12A5, SLITRK4, BAIAP2, CES3, CACNG4, NECAB2, STT3A, FBXO34
Column: elife-70779-fig8-data2.xlsx-Raw_enrichment_results-Unnamed_820
Caption: of the adjusted p-value of each term. See also Figure 8—source data 1 and **Figure 8—source data 2**  Enrichment results of the genes in the consensus module (colored ‘turquoise’)

Genes (244): GRIA3, SLC38A1, ZNF592, COL6A1, ZCCHC2, KLHDC2, STMN3, C17orf100, F7, NCAN, ALOX12B, PANX2, LPCAT4, PCDH19, CACNG1, GART, PSMD3, GABRG3, ANO5, DNMT3B, PLD3, PCSK2, SLC39A6, CCDC34, ABCB9, KCNB1, TIMP2, PPM1E, SLC7A1, USP25, MFSD11, APC2, ATP6V0A1, IKBKG, ZNF610, TTC36, TMX4, CHORDC1, ZNF628, CSNK1G1, MAPK8IP2, GPR176, ATP23, DDX24, HSD11B2, SUDS3, RPS6KA5, MYZAP, MAP3K14, MRM1, ARMC7, FMNL1, SEH1L, ZW10, GNB5, SOX1, DKC1, FOSB, SLC25A23, MED9, ZNF106, RHOT1, CILP2, PMEPA1, B4GALT6, TTC39C, GNAL, TNFSF9, ASMT, FAHD1, RASL11A, PLXDC1, ZSCAN2, PPFIA2, CACNA1G, PIP4K2B, COG1, SCRT2, SLC7A4, NOMO3, OSBP2, TMEM106C, TTC7B, DEF8, BBC3, ZNF208, BEAN1, OPRL1, RNPS1, CA10, RANGAP1, RTN1, INCENP, ABHD12B, SEPTIN6, CDH22, MACROD2, PFAS, TENM1, SLC23A2, PHKB, AFF2, ZG16B, ZBTB25, LANCL3, SYT5, PBX4, GDPD1, TNK1, GEMIN4, MAST3, DLG2, NT5DC3, PTCHD1, FAM222B, SACS, AP4S1, HDIP1, SAMD10, G6PC3, SNAP25, TBC1D3L, MTMR4, SLC29A2, TEKT5, PIK3R2, SYP, RPGRIP1L, C16orf95, LASP1, NUDT21, EPB41L3, PRMT1, NOPCHAP1, HRH3, BICD1, TRIM69, HYLS1, SRXN1, SEZ6, MEIS2, RMI2, SKOR1, ERCC2, TMEM191B, GPC3, ARL4D, PLK5, MGAT5B, PVALEF, C15orf61, PTPRS, INSM2, ZNF382, STOML1, TIMM22, GRIN2B, CDYL2, VAT1L, DACT1, ATP1A3, NEURL4, ST8SIA2, TOMM40, ZPR1, ZNF875, RND1, MED26, GCH1, SIAH3, TMEM184B, RBFA, EDN3, C2CD4C, TIGAR, TCP11L1, ARMCX3, CFAP119, PPP1R12C, GALC, NRIP1, WDR13, TMEM229B, BFSP1, LIPG, NDRG3, FBXO21, DPCD, SUCLA2, PITPNB, CDH13, METTL2A, MPHOSPH8, FAM156A, CYGB, TTC9C, CD27, TBC1D22A, HNRNPL, GID4, RTL10, CCDC157, CAMKK1, GRK3, MRTFB, LGMN, ZNF180, GPR12, CHRNA5, ARHGAP36, PRPSAP1, ZNF569, SLC5A3, CLCN5, FIGNL2, MBTPS1, L3MBTL1, MDGA2, TJP3, PDXK, VSTM5, FOXK2, UBASH3B, ATP2A2, USP51, EXOC3L2, STK24, ARL2BP, BRAP, LDOC1, AHSA1, MBTPS2, RBBP7, DDX54, GPR68, AMER1, ZNF470, OAT, NPAS1, ZSWIM9, FKBP4, ESRRA, NRXN2, NUAK1
Column: elife-70779-fig8-data2.xlsx-Raw_enrichment_results-Unnamed_821
Caption: of the adjusted p-value of each term. See also Figure 8—source data 1 and **Figure 8—source data 2**  Enrichment results of the genes in the consensus module (colored ‘turquoise’)

Genes (241): XBP1, ACOT9, FLOT2, CACNB1, HIPK4, FKBP11, MPPE1, FBXO31, PTCHD1, NOS1, MAGED4B, UBQLN2, ATP6V0D1, CCDC106, BBC3, MYO5A, ALOXE3, MATK, NDUFA9, PABIR2, CLTCL1, TMEM143, DUSP3, PTPRM, RNF215, USP25, RANGRF, TMEM223, CDS2, MYO5B, MXRA7, STK26, HDAC5, CABLES2, ANAPC7, GPR179, FBXL19, BFSP1, WDHD1, FANCF, FOSB, CPAP, H4C16, MAP2K5, CRTAM, VCPKMT, INTS5, REPS2, ISLR2, NKX1-2, LOC102724594, CBLN1, SRP54, PIK3R2, ZNF304, ZNF28, ACTN1, DDX25, CX3CL1, TOM1L1, RALGAPA1, SIN3B, PEG3, ARG2, DNAJC5, RAB37, UBE2O, ZNF628, RAB9B, CDH7, RHBDL3, SRRM4, CPT1C, UBL3, MTRFR, BCAS4, SMG8, GLOD4, PARN, CLPTM1, ARMCX2, MCOLN1, NLGN2, DLG4, DNAAF2, NECAB2, GPR173, PLCB1, PPM1E, PIM2, RITA1, ZNF91, PDE4C, TVP23A, GATD3, TM9SF2, RAI1, TMEM191C, FAM174B, ENTREP2, TLK2, PSMD12, POLR3B, DAAM1, CCDC88C, GPR68, ACR, FGF8, CAMSAP3, FNDC3A, CENPN, CHGA, ARSL, ZNF14, PIF1, CORO2B, INPP5J, DCAF12L2, ABCA3, NETO2, CDIN1, DNM1L, SKA3, GRIK5, TCEA2, COASY, ZC3H7B, SCRT2, SEZ6L, FXYD2, ITFG2, ZNF570, ISM1, MYO15A, PCSK2, REXO1, SYT5, GAREM1, ATP2A3, ADNP2, XK, PANX1, GDAP1L1, ACACA, XPNPEP2, PLK5, CHRNA3, KCNJ4, RPH3A, POLR1G, TAFA5, VAMP1, TMEM185A, TRIM37, VSTM5, METTL15, SIX4, ARVCF, SLC8A2, SLC16A7, TTC8, FTO, ZNF682, RPS6KA4, CSTF3, MEIOB, MAP3K14, LASP1, OGFOD1, CHAF1B, AMIGO2, LRRC57, CMTM1, CDYL2, SLC6A15, SPRED1, CANT1, ZC4H2, YPEL2, ACVR1B, RAB22A, EIF2AK4, CRK, TMEM255A, DBNDD1, SYTL2, NPAS4, TMEM35A, CRB3, USP12, SAFB, JPT1, CA10, NTRK3, FLT3, FBXO27, C12orf75, TMEM25, NECAB3, LSM14B, WIPF2, FSCN2, GIT1, FLYWCH1, HSDL1, CRHR1, FAM110A, CABYR, ALKBH1, SPTB, RTN2, KCNB1, KCNE2, RASGRP2, FTCD, RPS6KA5, SNN, ESCO1, USP27X, BRCC3, TOMM40, COL2A1, LIPC, DUOX2, CHODL, RAB40B, TRIM9, RBBP9, DENND6B, ALPK3, DCUN1D2, TK1, PPP4R4, C11orf71, ZNF569, HSP90B1, TNK1, SUCLA2, DSN1, MOCOS, SHC2
Column: elife-70779-fig8-data2.xlsx-Raw_enrichment_results-Unnamed_822
Caption: of the adjusted p-value of each term. See also Figure 8—source data 1 and **Figure 8—source data 2**  Enrichment results of the genes in the consensus module (colored ‘turquoise’)

Genes (246): GPR83, CMIP, TTPAL, MOAP1, TMLHE, ME3, STK26, KSR2, FGF9, PLBD2, KCNA4, KCNH6, RASL11A, CASK, ARPP19, SVIP, MEIS3, BFSP1, RTL8C, GID8, HRH3, PGS1, RAI2, PPP6R1, CDADC1, FBXL20, PCCA, YPEL1, HAUS2, TOM1L2, TXNDC11, TUNAR, RETREG3, INSM2, GPC3, SSBP4, GPN3, PPP1R37, HROB, MMD, RORA, ZFY, AFG3L2, PELI3, ARF3, DISP2, CLEC4G, ASXL3, SMARCA1, SNPH, SIPA1L3, FOSB, TSPYL2, DOC2B, TADA2A, GNG2, TUBB4A, SLC35G6, SLC24A3, LBHD1, ZNF540, RSPO4, ZNF521, GLT8D2, BICDL1, RAB12, NNAT, ALG12, PFAS, LMAN1L, TRIM37, H2AJ, CHGB, PANX1, ITFG1, PCSK2, MTFMT, ADAD2, NRXN3, SBNO1, MPP3, OPA3, STAC2, GNAO1, SHROOM2, YBX2, SLC7A1, CCDC88C, CYGB, SLC43A2, ZNF574, SPPL2C, DHX40, TRIP11, SYNGR4, NUAK1, NRXN2, HLF, ARCN1, SLC38A8, DHRS13, LANCL3, UBE2G1, LOC102724594, CDC6, DOK6, MFSD11, TAFA2, ARHGDIA, TDP1, RTN2, NPIPA9, CDKL1, CIAPIN1, OTUD5, SPATC1L, MEIS2, FAM156A, KPNA2, HEATR3, AMER1, PKMYT1, CA7, FXYD6, SLC35D4, DESI1, EFCAB5, RAB3A, ZNF626, SEPTIN5, GALNT8, DLG3, PRRG3, CAMSAP3, YPEL2, CHODL, SEC14L4, NUDT10, LYSMD4, WDR74, NOMO1, SBF1, CCNF, KAT14, TMSB15A, MBD1, MAP1LC3A, FNDC3A, CDON, KREMEN1, NCAM2, LRFN1, XPNPEP2, LAMP5, TAB3, TIMP2, TRPM2, ZNF549, GAS6, ATP8A2, JHY, PISD, MESP1, CADM1, GPR68, TSLIG3B, GALNT16, NRIP2, TAMALIN, NTRK3, NRIP1, SLC38A6, KLF16, JKAMP, RBFOX3, SOCS7, MAP4K2, ZNF668, ZNF468, ANKRD34C, CLPTM1, ZNF570, NPM3, NDEL1, ZFR2, AFG2B, CLEC16A, GDPD1, DTX1, JPH3, NUP93, KIAA1549L, GLA, MRM3, RASGRP1, PTGIS, PANX2, RIC8B, ASPHD2, AP2A1, CTCF, TBCD, TSC22D3, FBXO34, C2CD4C, TMEM106C, SYNGR3, SKOR1, ZNF512B, SPTBN4, TOM1L1, IFFO1, FADS6, SLC35E4, PSMD11, WNT3, ADNP, NSMCE3, SIM2, ALKBH5, ZNF675, ZNF749, YARS2, TANGO2, DOP1B, OCEL1, MADCAM1, BRMS1L, KLHDC2, ZNF93, VAPB, PFKM, KATNAL1, PLCXD1, NAPA, DNAL4, RDH11, FAM110A, KITLG, ABRAXAS2, EPN1, FHOD3, RAB15, CENPN, GGA3, HSD11B1L
Column: elife-70779-fig8-data2.xlsx-Raw_enrichment_results-Unnamed_823
Caption: of the adjusted p-value of each term. See also Figure 8—source data 1 and **Figure 8—source data 2**  Enrichment results of the genes in the consensus module (colored ‘turquoise’)

Paper: PMC9005191 (part 79 of 167)
